Paper: PMC11579033
Source: Rummagene, which extracts columns of genes from supplementary tables. Genes are given as human symbols even where the study used another organism, and not in the table's order.

Column: 41598_2024_79564_MOESM4_ESM.xlsx-Table_S3-external_gene_name
Genes (809): AADACL3, AAK1, ABCA10, ABCA3, ABCA6, ABCA8, ABHD17B, ABLIM2, ACKR2, ACKR5, ACOT11, ACOX2, ACP3, ACTL7A, ADARB2, ADCY1, ADCYAP1, ADCYAP1R1, ADGRB2, ADGRF4, ADGRG1, ADGRG3, ADM, ADM2, ADORA1, ADSS1, AFAP1L1, AK4, AKAP12, AKAP6, ALOX15B, ALPK2, AMER1, AMOT, ANK2, ANKDD1B, ANKK1, ANKRD33, ANO3, ANTKMT, ANXA9, AP1G2, APBA1, APLN, APLP1, AQP10, AQP3, ARHGAP23, ARHGAP6, ARHGEF37, ARHGEF4, ARID5B, ARMH4, ARSI, ASGR1, ASL, ASPNAT, ASS1, ASXL3, ATF7IP2, ATP10A, ATP13A4, ATP13A5, ATP1A4, ATP23, ATP2A3, ATP6V1F, AVPI1, AVPR2, AWAT2, B3GAT1, B3GNT3, B3GNT7, B4GALNT1, BACE2, BCAR3, BCL2, BCL2L14, BCL6B, BDKRB2, BICDL1, BICDL2, BIN1, BLVRB, BMP1, BMP3, BOK, BRD10, BRINP3, BRSK2, BSPRY, BTBD8, BUB1B, C12orf71, C1QL1, C1QL4, C5AR2, C8orf88, CA12, CA14, CA2, CA5B, CA6, CA8, CABP7, CACHD1, CACNA1E, CACNA1G, CACNA1I, CACNB2, CACNB3, CACNG5, CADM4, CALB1, CAMK1G, CAPN1, CASR, CATSPERB, CAVIN2, CBY2, CCDC141, CCDC149, CCDC159, CCDC180, CCDC183, CCDC194, CCDC87, CCK, CCL21, CCL24, CCL8, CCM2, CCNA2, CCND1, CD83, CDC42EP2, CDCP1, CDK18, CDON, CDYL2, CELF2, CEP68, CFAP45, CFAP99, CFP, CGN, CGNL1, CH25H, CHEK1, CHGB, CHID1, CHN2, CHRM4, CHRNB2, CHST11, CHSY1, CHTF18, CIDEA, CIDEC, CILP, CITED2, CLDN15, CLEC16A, CLEC4G, CLMN, CLSTN3, CMBL, CMYA5, CNKSR2, CNTFR, CNTN3, COL23A1, COL6A6, COMP, CPLX1, CPLX2, CPNE5, CREB5, CREG2, CRELD2, CRYL1, CTTNBP2, CXCL8, CXCR4, CYFIP2, CYP24A1, CYP27B1, CYP27C1, CYP4B1, CYP4X1, CYRIA, CYTH2, DAB1, DACT2, DAPK2, DBNDD2, DBNL, DDAH1, DDB2, DDC, DENND1C, DESI2, DGAT2, DGKB, DLG4, DLG5, DNAAF11, DPEP2, DPP3, DRP2, DTL, DTNA, DTX1, DUOX1, DUSP5, E2F3, EARS2, ECE1, ECE2, ECRG4, EDA2R, EDN3, EFCAB9, EFHC2, EFNA2, EFNA5, EGFR, EGR3, EIF2B2, ELFN1, ELMO1, ELMO3, ELN, EMILIN2, EML2, ENO2, ENO3, ENPP3, EPB41L1, EPHB1, EPHB3, EPHB4, EPHB6, EPOR, ERBB4, ERN2, ESM1, EVPL, EXOC3L2, F13A1, F2R, F5, FAM151A, FAM167A, FAM171A1, FAM171A2, FAM177B, FAM184A, FAM3A, FAM3D, FAM89A, FAR2, FAXDC2, FBLN1, FBLN2, FBN2, FBXO2, FDPS, FGD2, FGD6, FGFR2, FLT4, FOXP2, FRY, FSCN1, FTH1, FUT8, G6PD, GAB1, GABRB2, GABRD, GAL3ST2, GAS1, GAS2L2, GAS7, GBA3, GCAT, GCK, GDF10, GDPD5, GFPT2, GGT5, GGT6, GJD3, GKN1, GLB1L2, GLIS1, GLIS3, GLP1R, GMPPB, GNAZ, GPD1, GPM6A, GPR75, GPRC5B, GPRC5D, GRAMD1B, GRAP, GRIA1, GRIN2D, GRIN3B, GRIP2, GRK1, GRM7, GSR, GSTP1, GSTT4, GTF2IRD1, GUCY2C, GYG2, GYS1, H4C2, HAL, HCN2, HDAC11, HHIP, HIC1, HIF3A, HJV, HK3, HLF, HMGCS2, HOGA1, HOMER2, HOMER3, HOXA5, HOXA6, HOXA7, HOXB5, HOXB7, HOXB8, HOXD8, HOXD9, HPCAL4, HPN, HPS4, HS3ST2, HS3ST3A1, HS3ST4, HSD11B2, HTRA3, ID1, ID3, IFI35, IFITM10, IGFBP2, IGFBP7, IGSF1, IL11, IL12B, IL1A, IL1B, IL1RN, INHBB, INSYN1, IRS1, ISG20, ISLR2, ISM1, ISOC2, ITGA2B, ITGA9, ITGB2, JCAD, JPH3, KANK3, KCNA6, KCNB2, KCNE3, KCNJ9, KCNK13, KCNK3, KCNK9, KCNV1, KIAA1614, KIF3C, KIF5A, KIRREL3, KLF5, KLHDC8A, KLHL13, KLHL14, KLHL25, KLHL29, KLHL6, KRT7, KSR1, LAIR1, LCN15, LDHD, LEF1, LEP, LGI2, LHFPL1, LINGO1, LIPA, LIPG, LMF2, LMTK3, LRP4, LRRC43, LRRC8B, LRRC8E, LRRN4CL, LSP1, LVRN, LYVE1, LZTR1, M1AP, MAF, MAML2, MAN2A2, MAP10, MAP1LC3A, MAP3K21, MAP7, MAPK11, MAPKAPK3, MAPT, MARCHF3, MARCKSL1, MARS1, MASP2, MDFI, MDGA1, MED12L, MEGF6, METTL1, MFAP2, MFAP5, MIOX, MMP2, MMP28, MMRN1, MOV10L1, MPG, MPO, MPP2, MRC1, MREG, MRPL28, MSANTD2, MSH4, MTCL1, MTMR12, MTURN, MUC13, MYH14, MYL6B, MYO7A, MYOC, MYZAP, N4BP3, NAGPA, NALF1, NBL1, NCCRP1, NDE1, NDRG2, NEDD4L, NEDD9, NELL2, NEURL1, NFX1, NHERF1, NIM1K, NKX3-1, NLRP12, NME9, NOC2L, NOD1, NOTCH1, NOVA1, NPL, NPTX2, NQO1, NR1H3, NR2F1, NR2F6, NRN1, NRXN2, NSG1, NT5C1A, NTF4, NTN1, NTRK2, NUDT14, NXPH3, NYAP1, OLFM1, OLFM3, OLFM4, OR52W1, OSBPL6, OSBPL8, OSM, OSR1, OSR2, OTUD7A, PADI1, PAIP2B, PALD1, PALM, PAMR1, PANX2, PAPPA, PAPPA2, PAQR6, PAQR9, PARD6G, PARP3, PBX3, PC, PCK1, PCOLCE2, PCSK1, PCSK6, PDPN, PDZRN4, PEBP4, PECR, PEG10, PERCC1, PGAP6, PGBD5, PGGHG, PHACTR3, PHEX, PHF21B, PHKG1, PHPT1, PHYHD1, PI16, PIK3AP1, PIP5KL1, PIRT, PKP1, PLA2G4A, PLAG1, PLB1, PLCD4, PLCG2, PLEKHG4B, PLEKHO2, PLIN1, PLIN4, PLN, PLSCR4, PLVAP, PLXNA4, POLD4, POLR1F, POU2F3, PPARGC1A, PPFIBP1, PPIP5K1, PPM1L, PPM1N, PPP1R14C, PPP1R1A, PPP2R2C, PRAG1, PRDM1, PRDM5, PRDM8, PRKG2, PRLHR, PROK2, PROM1, PROX1, PRUNE1, PSD2, PSIP1, PTGR1, PTH1R, PTHLH, PTK2B, PTPRD, PTPRN, PYCR1, RAB15, RAB38, RAB3IL1, RALYL, RAMP3, RANGRF, RAP1GAP2, RAPH1, RARB, RASD2, RASEF, RBP7, RBPMS, REEP1, REG4, RELN, REX1BD, RFX3, RHBDD3, RHOBTB2, RHOJ, RHOU, RILP, RINL, RIPOR3, RNF182, RNF213, RPL18A, RPL3L, RPUSD1, RRAS, RRBP1, RSAD1, RSPO1, RSPO3, RUNDC3A, RUNX2, SACK1G, SAMD11, SASH1, SBF1, SCARA5, SCML2, SCN4B, SCRN2, SDF2L1, SEC14L4, SEL1L3, SEMA3A, SEMA3B, SEMA6A, SERPING1, SESN2, SFRP2, SGCE, SH2D3C, SH3RF2, SH3TC1, SHANK2, SIL1, SIPA1L2, SIX4, SLC18A2, SLC1A3, SLC22A1, SLC24A1, SLC24A2, SLC24A3, SLC25A30, SLC25A35, SLC25A39, SLC27A4, SLC2A9, SLC36A3, SLC40A1, SLC41A2, SLC43A1, SLC5A10, SLC5A5, SLC68A1, SLC7A11, SLC8A3, SLC8B1, SLC9A7, SLCO2A1, SLCO2B1, SMAD7, SMIM5, SMPD3, SNED1, SNTB2, SNTG2, SNX10, SOCS1, SORBS1, SORCS2, SOX8, SPAG7, SPARCL1, SPEF2, SPIN4, SPINK4, SPINK5, SPOCK1, SPSB4, SPTLC2, SRXN1, SSBP2, SSUH2, ST3GAL4, ST6GAL1, STAB1, STAB2, STAC2, STAP2, STARD4, STMN3, STON2, STUM, SUSD2, SUSD4, SYMPK, SYP, SYT16, SYT2, SYTL1, TACSTD2, TAGAP, TARS3, TBC1D21, TBC1D24, TBC1D7, TBX1, TBX5, TC2N, TEX11, TEX264, TEX48, TGFB1, TGFBI, TGFBR2, TGFBR3, TIPE1, TLE1, TM4SF20, TMEM130, TMEM145, TMEM205, TMEM255A, TMEM256, TMEM51, TMEM63C, TMEM71, TMEM98, TMOD4, TMPRSS11E, TMPRSS13, TMPRSS4, TNF, TNFSF13B, TNFSF18, TOM1, TOMM40L, TOPAZ1, TP53I11, TP53INP2, TPO, TPPP, TRABD2B, TRDN, TRHDE, TRPM6, TRPM8, TRPV6, TSFM, TSHR, TSKU, TSPAN4, TTC7A, TTC9, TTN, TUBB6, TWIST2, TXNRD1, UBTD2, UCHL1, UCMA, UNC5A, UNC5B, UNC5CL, UNC79, UPK3A, USH1G, USP31, VAV3, VEGFA, VIT, VSIG10, VWA5B2, VWA7, WBP1, WDR64, WFIKKN1, WNK3, WNT11, WNT2, WNT4, WNT9B, WT1, YBX2, ZFP36L2, ZFP37, ZIC5, ZMIZ1, ZMYND10, ZNF391, ZNF469, ZNF521, ZNF774
